Paper: PMC4392876
Gene lists read by software from the paper's tables and supplementary files (Rummagene). Names were converted to human gene symbols, whatever the organism studied; row order is not kept.

Column: 12943_2015_339_MOESM1_ESM.xlsx-HighConfidence_OE33_r1_r2_ov-GeneSym
Genes (323): AASDH ACTA2 ACTL6A AFMID AKIRIN2 ANLN ANP32E APOLD1 ARF6 ARL4A ARL6IP1 ASPM ASXL1 ATAD2 ATAD5 ATF7IP AURKA AURKB B4GALT7 BABAM1 BIRC5 BRD8 BTBD10 BUB3 C4orf33 C5orf34 C8orf44-SGK3 CALM2 CBX3 CBX5 CCDC85C CCNA2 CCNB1 CCNB2 CCNF CCNG2 CDC20 CDC25B CDCA2 CDCA3 CDCA8 CDK1 CDK19 CDK2AP2 CDKN2C CDKN2D CDKN3 CENPA CENPC CENPE CENPF CENPL CENPO CEP192 CEP55 CEP70 CEP76 CHAMP1 CHEK2 CIT CKAP2 CKAP2L CKAP5 CKS1B CKS2 CLDN12 CLP1 CLTA CNIH4 COQ5 COX8A CSTF1 DARS2 DBF4 DCLRE1C DEPDC1 DEPDC1B DHX8 DKC1 DKK1 DLGAP5 DPP9 DUS3L DYNLL1 E2F8 ECT2 EHF ELP4 EMC9 ENC1 ESPL1 ESRP1 FAM110A FBXO24 FBXO5 FERMT1 FKBP2 FNBP4 FOXK2 FOXQ1 FTH1 FZR1 GAS2L3 GBA1 GIN1 GINS1 GORASP2 GOT1 GPSM2 GRB7 GRK6 GSTCD GTPBP2 GTSE1 H1-10 H2AC11 H2AC6 H2AX H2AZ2 H2BC11 H2BC21 H3C2 H3C8 HACL2 HDGF HJURP HMGB2 HMGB3 HMMR HNRNPA1 HNRNPA2B1 HNRNPL HNRNPUL2 HOXB6 HP1BP3 HSCB HSP90B1 HYLS1 IFT80 IGF2BP3 IKZF2 IMMP1L INCENP INTS12 IQGAP3 JADE2 JPT1 KBTBD2 KCTD9 KIF11 KIF14 KIF18A KIF18B KIF20A KIF20B KIF23 KIF2C KIF4A KIF5B KIFC1 KLF6 KMT5A KNSTRN KPNB1 KRR1 LBR LENG1 LIPG LMNB1 LRCH4 LRR1 LSM14B LSM5 LYSMD1 MAD2L1 MAD2L1BP MATCAP2 MDC1 MED19 MEPCE METTL15 MGME1 MIS18BP1 MKI67 MRPL51 MRPL57 MRPS18B MSH5 MTMR14 MXD3 NAA38 NAV2 NCAPD2 NCAPH NCOA5 NDE1 NEIL3 NEK2 NEURL1B NFIA NFYB NLE1 NUCKS1 NUDCD2 NUF2 NUP35 NUP98 NUSAP1 OIP5 OSER1 PAK4 PARPBP PAX6 PBK PCBD2 PCF11 PCNA PDCL PDZD11 PGAP2 PHF19 PIF1 PIH1D1 PIM1 PIM3 PIMREG PLGRKT PLK1 POC5 POLG PPM1B PPP1R10 PPP6R3 PRC1 PRPF38B PRR11 PSMG2 PTGR3 PTRHD1 PTTG1 RAB8A RACGAP1 RAD21 RANGAP1 RBBP8NL RBM15 RBM39 RCCD1 RDM1 REEP4 RGS3 RGS5 RHEBL1 RNF26 RNFT2 RPS8 RRM2 SACK1D SAPCD2 SCLT1 SCNM1 SEMA4C SFPQ SGO1 SHC1 SKA2 SKA3 SLC25A40 SMAD3 SMC4 SNIP1 SNX5 SPAG5 SPRING1 SRRT SS18 STIL STK17B STX16 SUN2 TACC3 TAF5 TAF8 TFAP2A TGIF1 TGIF2 THAP8 TIPARP TIPE1 TK1 TMBIM6 TMEM129 TMEM41A TMEM71 TMX2 TNK2 TOP2A TPX2 TRIM59 TRIP6 TROAP TTC9C TTF2 TUBA1C TUBB4B UBALD2 UBE2C UBE2S UBE2T UBXN11 UCP2 UHRF1 USP5 VANGL1 VCPIP1 VKORC1 WDR62 WEE1 ZBTB5 ZCCHC8 ZCWPW1 ZNF143 ZNF785

Column: 12943_2015_339_MOESM1_ESM.xlsx-HighCoverage_OE33-GeneSym
Genes (838): AAR2 AASDH ABCD3 ABHD11 ACACA ACOT13 ACTA2 ACTL6A AFG2A AFMID AGFG2 AGR2 AIMP2 AKIRIN2 ALKBH2 AMBRA1 ANAPC13 ANAPC5 ANLN ANP32E AP5S1 APOLD1 ARF6 ARHGAP19 ARHGEF39 ARID4B ARL4A ARL6IP1 ARL6IP6 ARPC1B ASF1B ASPM ASXL1 ATAD2 ATAD5 ATF7IP ATG101 ATG13 ATL2 ATP5MF ATP5MF-PTCD1 ATR ATXN2L ATXN7L1 AURKA AURKB B9D2 BABAM1 BANF1 BCAP29 BCKDHA BCL6 BCL9 BIRC2 BIRC5 BLM BLOC1S1 BMAL1 BORA BORCS5 BRAT1 BRD8 BRMS1 BTBD10 BTD BUB1 BUB1B BUB3 C11orf91 C12orf57 C21orf58 C2orf69 C4orf33 C5orf34 C7orf57 C8orf44-SGK3 CALM2 CALM3 CAND1 CARS1 CAT CAV1 CBX3 CBX5 CCDC18 CCDC34 CCDC77 CCDC85C CCNA2 CCNB1 CCNB2 CCNF CCNG2 CCNT1 CD58 CDC20 CDC25A CDC25B CDC25C CDCA2 CDCA3 CDCA4 CDCA5 CDCA8 CDK1 CDK19 CDK2AP2 CDKN1B CDKN2C CDKN2D CDKN3 CENPA CENPB CENPC CENPE CENPF CENPL CENPN CENPO CENPU CEP192 CEP20 CEP295 CEP55 CEP57 CEP63 CEP70 CEP76 CEP83 CFAP43 CFLAR CHAMP1 CHEK2 CIART CIP2A CIT CKAP2 CKAP2L CKAP5 CKS1B CKS2 CLASP1 CLCN3 CLDN12 CLINT1 CLP1 CMC2 CNIH4 CNOT1 CNOT3 COBLL1 COG4 COPS4 COPS6 COPS7A COPS7B COPZ1 COQ5 COQ7 COX19 COX8A CSTF1 CSTF2T CTNNB1 CUL3 CYB5B CYCS DAGLB DARS2 DBF4 DBP DCAF16 DCAF7 DCLRE1C DCP1A DCP2 DDB1 DDX39A DDX50 DEPDC1 DEPDC1B DEPDC5 DESI1 DHX8 DKC1 DKK1 DLGAP5 DNA2 DNAJB11 DNAJC9 DNMT3B DPH5 DPP9 DPY19L4 DR1 DRC9 DSTN DTL DUS3L DUSP14 DUSP6 DYNLL1 DYNLRB1 DYRK1A DZIP3 E2F3 E2F7 E2F8 ECT2 EEF1AKMT2 EHD1 EHF EIF1 EIF1AD EIF2AK3 EIF4B EIF5B ELOC ELP4 EMC9 ENC1 ENO4 EPS8 ERI2 ESPL1 ESRP1 ETV4 ETV5 EXOC6 EXOSC5 EXOSC6 EXPH5 EZH2 F11R FADD FAHD1 FAM110A FAM111A FAM133B FAM24B FAM53C FAM76B FAR1 FBXO24 FBXO5 FERMT1 FKBP2 FLOT1 FNBP4 FOS FOXA2 FOXM1 FOXN2 FOXQ1 FPGS FRAT1 FTH1 FZD1 FZR1 GAR1 GAS2L3 GATA2 GBA1 GDI2 GEM GGNBP2 GGPS1 GHITM GIN1 GINS1 GMNN GNB2 GORASP2 GOT1 GPHN GPSM2 GRB7 GRK6 GSK3A GSK3B GSS GSTCD GSTT1 GTF3C5 GTPBP2 GTSE1 GUCD1 GULP1 H1-10 H2AC11 H2AC21 H2AX H2AZ2 H2BC11 H2BC21 H2BC5 H3-3A H3C1 H3C2 H3C3 H3C8 H4C3 HACL1 HACL2 HAGH HARBI1 HASPIN HBP1 HDGF HDLBP HEXIM1 HIF1AN HJURP HMGA2 HMGB2 HMGB3 HMMR HNRNPA0 HNRNPA1 HNRNPA2B1 HNRNPD HNRNPF HNRNPL HNRNPUL1 HNRNPUL2 HOXA11 HOXB6 HP1BP3 HSCB HSD17B11 HSD17B12 HSP90B1 HSPA13 HSPB6 HSPD1 HSPE1 HSPE1-MOB4 HYLS1 ICA1L ID1 IER5 IFT140 IFT52 IFT80 IGF2BP3 IK IKZF2 ILF2 ILF3 IMMP1L IMMP2L INCENP ING3 INTS12 INTS4 INTS5 INTS7 IP6K2 IPO11 IPO4 IPO9 IQGAP3 ISOC2 IST1 JADE2 JARID2 JPT1 KATNB1 KBTBD2 KCTD9 KDM5A KGD4 KIAA0586 KIAA1143 KIF11 KIF14 KIF15 KIF18A KIF18B KIF20A KIF20B KIF23 KIF24 KIF2C KIF4A KIF5B KIFC1 KLF6 KMT5A KNSTRN KPNB1 KRR1 KRT19 LBR LENG1 LIAS LIG3 LIN9 LIPG LIPT2 LMNA LMNB1 LRCH4 LRR1 LRRC14 LRRC8B LRTOMT LSM14B LSM3 LSM5 LSR LYSMD1 MAD2L1 MAD2L1BP MAEA MAF1 MAGI1 MARCHF7 MARF1 MARK2 MATCAP2 MATR3 MCM5 MDC1 MDM2 MDM4 MED19 MED29 MEPCE METTL15 MGAT5B MGME1 MIDEAS MIS18BP1 MITD1 MKI67 MKKS MON1B MPLKIP MPST MROH8 MRPL24 MRPL30 MRPL32 MRPL51 MRPL57 MRPS18B MRPS5 MSH5 MSL2 MTF2 MTFR2 MTMR14 MTRFR MVD MXD3 MYH7B MZT1 NAA20 NABP1 NABP2 NAGK NAIF1 NAPEPLD NAV2 NCAPD2 NCAPD3 NCAPG NCAPH NCOA5 NDE1 NDUFA2 NDUFS8 NEK2 NET1 NEURL1B NF2 NFE2L2 NFIA NFYB NIF3L1 NIPBL NLE1 NNT NOC3L NOP56 NOP58 NPM1 NR1H2 NRAS NUCKS1 NUCLEOLIN NUDCD2 NUDT2 NUDT6 NUF2 NUMA1 NUP153 NUP160 NUP35 NUP98 NUSAP1 NVL NXT1 ODF2 OIP5 ORMDL2 OSBP OSER1 OSMR PABIR2 PABIR3 PABPC1L PAF1 PAIP2 PAK4 PAN3 PANK1 PARN PARPBP PASK PAX6 PBK PCBP1 PCF11 PCGF2 PCIF1 PCNA PCNT PCYT1A PDCL PDK2 PDZD11 PEDS1 PEDS1-UBE2V1 PEX1 PFDN4 PGAP2 PGM2L1 PGP PHF1 PHF19 PHTF2 PI4K2A PIF1 PIGT PIH1D1 PIK3R3 PIM1 PIM3 PIMREG PIP4K2B PIP4P1 PKM PLEKHA1 PLGRKT PLK1 PLK4 PLPP2 PMEPA1 PMS2 PMVK POC5 POLD4 POLG POLR1G POLR3B POLR3H POR PPIG PPIL3 PPM1B PPP1R10 PPP1R13L PPP1R35 PPP1R37 PPP1R7 PPP2R5C PPP6R3 PRC1 PRKCI PROSER3 PRPF40A PRPSAP1 PRR11 PSMA2 PSMC4 PSMD13 PSMG2 PSMG3 PSRC1 PTBP1 PTGES2 PTGES3 PTGR3 PTRHD1 PTTG1 PUM3 PXMP4 PYCR3 PYM1 QRICH1 RAB8A RACGAP1 RAD21 RAD21L1 RANGAP1 RASSF1 RBBP5 RBBP8NL RBM15 RBM23 RBM39 RBM48 RCCD1 RCN1 RDM1 RECQL4 REEP4 RELA RELT RFC3 RGS3 RGS5 RHEB RHEBL1 RHNO1 RHOD RND1 RNF26 RNF34 RNF38 RNF4 RNF44 RNFT2 RPL10 RPL35A RPL9 RPN2 RPS8 RRBP1 RRM2 RTEL1 RTKN2 S100A2 SAC3D1 SACK1D SAMD10 SAPCD2 SARNP SCAF11 SCAMP1 SCLT1 SCNM1 SELENOH SEMA4C SEPHS1 SEPSECS SEPTIN7 SERTAD1 SETD5 SETD6 SF1 SF3B3 SFPQ SFR1 SGO1 SGO2 SH3BP5L SHARPIN SHC1 SIRT3 SKA2 SKA3 SLC25A25 SLC25A40 SLC25A45 SLC52A3 SLFN5 SLX4IP SLX9 SMAD3 SMAGP SMC3 SMC4 SMIM14 SNIP1 SNRPD3 SNX5 SOCS7 SOX12 SOX4 SPAG5 SPATA2 SPRING1 SPRY4 SRC SRRT SRSF3 SRSF6 SS18 STARD13 STAT1 STAT3 STIL STK17B STK35 STK4 STX16 SUCO SUGCT SUN2 SUPT3H SUPT5H SYVN1 TACC3 TACO1 TADA2A TAF15 TAF4 TAF5 TAF8 TAGLN2 TBC1D22A TBCCD1 TBL1XR1 TCERG1 TCIRG1 TDP2 TECPR1 TEFM TESK2 TFAP2A TGIF1 TGIF2 THAP8 THAP9 THBD TICRR TIGD5 TIMM9 TIPE1 TK1 TKFC TLNRD1 TM9SF4 TMBIM6 TMED5 TMEM120A TMEM129 TMEM167A TMEM245 TMEM41A TMEM60 TMEM71 TMEM91 TMPO TMX2 TNK2 TOMM40 TOP2A TOPBP1 TOR1AIP1 TP53I13 TPX2 TRAF7 TRIB1 TRIM59 TRIM8 TRIP6 TROAP TSEN15 TSPAN13 TST TTC9C TTF2 TTK TUBA1B TUBA1C TUBB4B TULP3 TXNDC9 TXNIP TYW2 UBALD2 UBE2C UBE2S UBE2T UBXN11 UCP2 UHRF1 UQCC1 USP1 USP13 USP15 USP19 USP5 VANGL1 VCPIP1 VKORC1 VPS26B VPS51 WARS2 WBP1 WDR11 WDR37 WDR62 WDR74 WEE1 XPC XRCC4 XRCC6 YAP1 ZBTB45 ZBTB5 ZCCHC8 ZCWPW1 ZDHHC5 ZFAND3 ZFPL1 ZKSCAN5 ZMAT2 ZNF143 ZNF230 ZNF281 ZNF335 ZNF367 ZNF503 ZNF518A ZNF688 ZNF689 ZNF696 ZNF764 ZNF785 ZNF789 ZNHIT3 ZNRD2 ZSCAN25

Column: 12943_2015_339_MOESM1_ESM.xlsx-HighCoverage_OE33_specific-GeneSymbol
Genes (664): AAR2 AASDH ABCD3 ABHD11 ACACA ACOT13 ACTA2 ACTL6A AFG2A AFMID AGFG2 AGR2 AIMP2 AKIRIN2 ALKBH2 AMBRA1 ANAPC13 ANAPC5 ANLN AP5S1 ARHGAP19 ARHGEF39 ARID4B ARL4A ARL6IP6 ARPC1B ASF1B ATAD2 ATAD5 ATG101 ATG13 ATL2 ATP5MF ATP5MF-PTCD1 ATR ATXN2L ATXN7L1 B9D2 BABAM1 BANF1 BCAP29 BCKDHA BCL6 BCL9 BIRC2 BIRC5 BLM BLOC1S1 BMAL1 BORCS5 BRAT1 BRMS1 BTBD10 BTD BUB1 BUB1B BUB3 C11orf91 C12orf57 C21orf58 C2orf69 C5orf34 C7orf57 C8orf44-SGK3 CALM3 CAND1 CARS1 CAT CAV1 CBX5 CCDC18 CCDC34 CCDC77 CCDC85C CCNT1 CD58 CDC25A CDC25C CDCA3 CDCA4 CDCA5 CDK19 CDK2AP2 CDKN1B CDKN2C CENPB CENPC CENPE CENPL CENPO CENPU CEP20 CEP295 CEP57 CEP63 CEP70 CEP83 CFAP43 CFLAR CHAMP1 CIART CIT CKS1B CKS2 CLASP1 CLCN3 CLDN12 CLINT1 CLP1 CNOT1 CNOT3 COBLL1 COG4 COPS4 COPS6 COPS7A COPS7B COPZ1 COQ5 COQ7 COX19 CSTF2T CTNNB1 CUL3 CYB5B CYCS DAGLB DARS2 DBF4 DBP DCAF16 DCAF7 DCP1A DCP2 DDB1 DDX39A DDX50 DEPDC1B DEPDC5 DESI1 DHX8 DKC1 DKK1 DNA2 DNAJB11 DNAJC9 DNMT3B DPH5 DPP9 DPY19L4 DR1 DRC9 DSTN DTL DUS3L DUSP14 DUSP6 DYNLRB1 DYRK1A E2F3 E2F7 E2F8 EEF1AKMT2 EHD1 EHF EIF1 EIF1AD EIF2AK3 EIF4B EIF5B ELOC ELP4 EMC9 ENO4 EPS8 ERI2 ESRP1 ETV4 ETV5 EXOC6 EXOSC5 EXOSC6 EXPH5 EZH2 F11R FADD FAHD1 FAM111A FAM133B FAM24B FAM53C FAM76B FAR1 FBXO24 FERMT1 FLOT1 FOS FOXA2 FOXM1 FOXN2 FOXQ1 FPGS FRAT1 FTH1 FZD1 GAR1 GATA2 GBA1 GDI2 GEM GGNBP2 GGPS1 GHITM GIN1 GINS1 GMNN GNB2 GORASP2 GOT1 GPHN GRB7 GSK3A GSK3B GSS GSTCD GSTT1 GTF3C5 GUCD1 GULP1 H2AC21 H2AZ2 H2BC21 H2BC5 H3-3A H3C1 H3C2 H3C3 H3C8 H4C3 HACL1 HACL2 HAGH HARBI1 HASPIN HBP1 HDLBP HEXIM1 HIF1AN HMGA2 HMGB3 HNRNPA0 HNRNPA1 HNRNPD HNRNPF HNRNPL HNRNPUL1 HNRNPUL2 HOXA11 HOXB6 HSD17B11 HSD17B12 HSPB6 HSPD1 HSPE1 HSPE1-MOB4 ICA1L ID1 IER5 IFT140 IFT52 IFT80 IGF2BP3 IKZF2 ILF2 ILF3 IMMP1L IMMP2L ING3 INTS12 INTS4 INTS5 INTS7 IPO11 IPO4 IPO9 IQGAP3 ISOC2 IST1 JADE2 JARID2 KATNB1 KDM5A KGD4 KIAA0586 KIAA1143 KIF15 KIF24 KIF4A KIF5B KLF6 KMT5A KPNB1 KRR1 KRT19 LENG1 LIAS LIG3 LIN9 LIPG LIPT2 LMNA LRCH4 LRR1 LRRC14 LRRC8B LRTOMT LSM14B LSM3 LSR LYSMD1 MAD2L1 MAEA MAF1 MAGI1 MARCHF7 MARF1 MARK2 MATCAP2 MATR3 MDC1 MDM2 MDM4 MED19 MED29 MEPCE MGAT5B MGME1 MITD1 MKKS MON1B MPLKIP MPST MROH8 MRPL24 MRPL30 MRPL32 MRPL57 MRPS5 MSH5 MSL2 MTF2 MTFR2 MTRFR MVD MXD3 MYH7B NAA20 NABP1 NABP2 NAGK NAIF1 NAPEPLD NCAPD3 NCAPG NCOA5 NDE1 NDUFS8 NET1 NF2 NFE2L2 NFIA NFYB NIF3L1 NIPBL NLE1 NNT NOC3L NOP56 NOP58 NPM1 NR1H2 NRAS NUCLEOLIN NUDT2 NUDT6 NUF2 NUMA1 NUP153 NUP160 NUP35 NVL NXT1 ODF2 ORMDL2 OSBP OSMR PABIR2 PABIR3 PABPC1L PAF1 PAIP2 PAN3 PANK1 PARN PASK PAX6 PBK PCF11 PCGF2 PCIF1 PCNA PCNT PCYT1A PDCL PDK2 PDZD11 PEDS1 PEDS1-UBE2V1 PEX1 PFDN4 PGM2L1 PGP PHF1 PHTF2 PI4K2A PIGT PIH1D1 PIK3R3 PIP4K2B PIP4P1 PKM PLEKHA1 PLGRKT PLK4 PLPP2 PMEPA1 PMS2 PMVK POC5 POLD4 POLR1G POLR3B POLR3H POR PPIG PPIL3 PPP1R13L PPP1R35 PPP1R37 PPP1R7 PPP2R5C PPP6R3 PRKCI PROSER3 PRPF40A PRPSAP1 PSMA2 PSMC4 PSMD13 PSMG3 PSRC1 PTBP1 PTGES2 PTGES3 PTRHD1 PUM3 PXMP4 PYCR3 PYM1 QRICH1 RAB8A RAD21L1 RANGAP1 RASSF1 RBBP5 RBBP8NL RBM15 RBM23 RBM39 RBM48 RCN1 RDM1 RECQL4 RELA RELT RFC3 RGS3 RGS5 RHEB RHEBL1 RHNO1 RHOD RND1 RNF34 RNF38 RNF4 RNF44 RPL10 RPL35A RPL9 RPN2 RRBP1 RTEL1 RTKN2 S100A2 SAC3D1 SAMD10 SAPCD2 SARNP SCAF11 SCAMP1 SCNM1 SELENOH SEMA4C SEPHS1 SEPSECS SEPTIN7 SERTAD1 SETD5 SETD6 SF1 SF3B3 SFR1 SGO2 SH3BP5L SHARPIN SHC1 SIRT3 SKA3 SLC25A25 SLC25A40 SLC25A45 SLC52A3 SLFN5 SLX4IP SLX9 SMAGP SMC3 SMC4 SMIM14 SNIP1 SNRPD3 SNX5 SOCS7 SOX12 SOX4 SPATA2 SPRY4 SRC SRRT SRSF3 SRSF6 STARD13 STAT1 STAT3 STIL STK35 STK4 STX16 SUCO SUGCT SUPT3H SUPT5H SYVN1 TACC3 TADA2A TAF15 TAF4 TAF5 TAF8 TAGLN2 TBC1D22A TBCCD1 TBL1XR1 TCERG1 TCIRG1 TDP2 TECPR1 TEFM TESK2 TFAP2A TGIF2 THAP8 THAP9 THBD TICRR TIGD5 TIMM9 TK1 TKFC TLNRD1 TM9SF4 TMED5 TMEM120A TMEM129 TMEM167A TMEM245 TMEM41A TMEM60 TMEM91 TMPO TMX2 TNK2 TOMM40 TOPBP1 TOR1AIP1 TP53I13 TRAF7 TRIB1 TRIM8 TRIP6 TSEN15 TSPAN13 TST TTC9C TTK TUBA1B TULP3 TXNDC9 TYW2 UCP2 UHRF1 UQCC1 USP1 USP15 USP5 VANGL1 VCPIP1 VKORC1 VPS26B VPS51 WDR11 WDR37 WDR62 WDR74 WEE1 XPC XRCC4 XRCC6 YAP1 ZBTB45 ZCCHC8 ZCWPW1 ZDHHC5 ZFAND3 ZFPL1 ZKSCAN5 ZMAT2 ZNF143 ZNF230 ZNF281 ZNF335 ZNF367 ZNF503 ZNF518A ZNF688 ZNF689 ZNF696 ZNF764 ZNF785 ZNF789 ZNHIT3 ZNRD2 ZSCAN25

Column: 12943_2015_339_MOESM1_ESM.xlsx-HighCoverage_OE33_U2OS_ov-GeneSym
Genes (174): ANP32E APOLD1 ARF6 ARL6IP1 ASPM ASXL1 ATF7IP AURKA AURKB BORA BRD8 C4orf33 CALM2 CBX3 CCNA2 CCNB1 CCNB2 CCNF CCNG2 CDC20 CDC25B CDCA2 CDCA8 CDK1 CDKN2D CDKN3 CENPA CENPF CENPN CEP192 CEP55 CEP76 CHEK2 CIP2A CKAP2 CKAP2L CKAP5 CMC2 CNIH4 COX8A CSTF1 DCLRE1C DEPDC1 DLGAP5 DYNLL1 DZIP3 ECT2 ENC1 ESPL1 FAM110A FBXO5 FKBP2 FNBP4 FZR1 GAS2L3 GPSM2 GRK6 GTPBP2 GTSE1 H1-10 H2AC11 H2AX H2BC11 HDGF HJURP HMGB2 HMMR HNRNPA2B1 HP1BP3 HSCB HSP90B1 HSPA13 HYLS1 IK INCENP IP6K2 JPT1 KBTBD2 KCTD9 KIF11 KIF14 KIF18A KIF18B KIF20A KIF20B KIF23 KIF2C KIFC1 KNSTRN LBR LMNB1 LSM5 MAD2L1BP MCM5 METTL15 MIDEAS MIS18BP1 MKI67 MRPL51 MRPS18B MTMR14 MZT1 NAV2 NCAPD2 NCAPH NDUFA2 NEK2 NEURL1B NUCKS1 NUDCD2 NUP98 NUSAP1 OIP5 OSER1 PAK4 PARPBP PCBP1 PGAP2 PHF19 PIF1 PIM1 PIM3 PIMREG PLK1 POLG PPM1B PPP1R10 PRC1 PRR11 PSMG2 PTGR3 PTTG1 RACGAP1 RAD21 RCCD1 REEP4 RNF26 RNFT2 RPS8 RRM2 SACK1D SCLT1 SFPQ SGO1 SKA2 SMAD3 SPAG5 SPRING1 SS18 STK17B SUN2 TACO1 TGIF1 TIPE1 TMBIM6 TMEM71 TOP2A TPX2 TRIM59 TROAP TTF2 TUBA1C TUBB4B TXNIP UBALD2 UBE2C UBE2S UBE2T UBXN11 USP13 USP19 WARS2 WBP1 ZBTB5

Column: 12943_2015_339_MOESM1_ESM.xlsx-HighCoverage_U2OS-GeneSym
Genes (183): ANKRD30BL ANP32E APOLD1 ARF6 ARL6IP1 ASPM ASXL1 ATF7IP AURKA AURKB BORA BRD8 BRIP1 C4orf33 CALM2 CBX3 CCNA2 CCNB1 CCNB2 CCNF CCNG2 CDC20 CDC25B CDCA2 CDCA8 CDK1 CDKN2D CDKN3 CENPA CENPF CENPN CEP192 CEP55 CEP76 CHEK2 CIP2A CKAP2 CKAP2L CKAP5 CMC2 CNIH4 COX8A CSTF1 DCLRE1C DEPDC1 DLGAP5 DTYMK DYNLL1 DYNLL2 DZIP3 ECT2 ENC1 ESPL1 FAM110A FBXO5 FKBP2 FNBP4 FZR1 GAS2L3 GLRX5 GPSM2 GRK6 GTPBP2 GTSE1 H1-10 H2AC11 H2AX H2BC11 HDGF HJURP HMGB2 HMMR HNRNPA2B1 HP1BP3 HSCB HSP90B1 HSPA13 HYLS1 IK INCENP INTS1 IP6K2 JPT1 KBTBD2 KCTD9 KIF11 KIF14 KIF18A KIF18B KIF20A KIF20B KIF23 KIF2C KIFC1 KNSTRN KPNA2 LBR LGALS1 LMNB1 LSM5 MAD2L1BP MAFB MCM5 METTL15 MIDEAS MIS18BP1 MKI67 MRPL51 MRPS18B MTMR14 MZT1 NAV2 NCAPD2 NCAPH NDUFA2 NEK2 NEURL1B NUCKS1 NUDCD2 NUP98 NUSAP1 OIP5 OSER1 PAK4 PARPBP PCBP1 PGAP2 PHF19 PIF1 PIM1 PIM3 PIMREG PLK1 POLG PPM1B PPP1R10 PRC1 PRR11 PSMG2 PTGR3 PTTG1 RACGAP1 RAD21 RCCD1 REEP4 RNF26 RNFT2 RPS8 RRM2 SACK1D SCLT1 SFPQ SGO1 SKA2 SMAD3 SPAG5 SPRING1 SS18 STK17B SUN2 TACO1 TGIF1 TIPE1 TMBIM6 TMEM71 TOP2A TPX2 TRIM59 TROAP TTF2 TUBA1C TUBB4B TXNIP UBALD2 UBE2C UBE2S UBE2T UBXN11 USP13 USP19 WARS2 WBP1 ZBTB5

Column: 12943_2015_339_MOESM1_ESM.xlsx-HighCoverage_U2OS_specific-GeneSym
Genes (9): ANKRD30BL BRIP1 DTYMK DYNLL2 GLRX5 INTS1 KPNA2 LGALS1 MAFB
